Paper: PMC7318886
Gene lists read by software from the paper's tables and supplementary files (Rummagene). Names were converted to human gene symbols, whatever the organism studied; row order is not kept.

Column: v1.xml-Table_5-Gene
Genes (6): EP300, PIGT, LMNA, GATA4, PROM1, TYR

Column: v1.xml-Table_6-Gene
Genes (7): MYO7A, COL1A2, CEP152, FLNA, IMPDH1, SKI, KIF7

Column: v1.xml-Table_7-Gene
Genes (13): SMC3, NIPBL, MEF2C, COL1A1, DCHS1, KMT2A, KCNB1, EHMT1, CREBBP, SHH, ZIC5, MECP2, RAPSN
